Paper: PMC10600214 (part 1 of 2)
Source: Rummagene, which extracts columns of genes from supplementary tables. Genes are given as human symbols even where the study used another organism, and not in the table's order.

Column: 41598_2023_45582_MOESM2_ESM.xlsx-BOC-DGEs_selected
Caption: Supplementary Information 2
Genes (729): TGFBR1, OSBPL11, RWDD3, ZDHHC6, RPL36A, CNPPD1, ZNF561, C8orf82, SAMD9L, ZNF615, BAK1, CWC27, UBXN6, LRATD2, MGAT3, TFCP2, GALNT3, GK5, ERC1, CHURC1, CALML4, SMC4, HRCT1, CMTM8, SPHK2, TMEM263, NEMF, AXL, RFX7, FTSJ1, ALG6, THUMPD1, SOCS2, UPP1, UFL1, CHPF, RIOK3, FAM89B, IMPA1, FAM114A2, RSRC1, RAP2C, SH3D19, HDGFL2, ZNF799, SHROOM3, SMARCD1, TERF1, MYOF, NASP, MIEF2, GGNBP2, CCDC34, MITD1, CCNT2, GCH1, PDCD6IP, CREG1, ZNF433, SERTAD4, DUS3L, USP1, TAB2, RAB9A, MRTFB, MON1B, CCM2, EP400, SGTA, VIRMA, BMI1, MS4A12, STAP2, WDR3, BAG5, GLCE, HINT2, MCEE, PHF21A, SIPA1L3, TRUB1, EIF4H, GOLGA4, CLEC2D, ACVR1C, COPS3, PPARGC1B, CDPF1, FAM135A, PAK2, FAM13A, PRKRA, MOB1B, CEP68, SEMA3C, DYRK1A, WNK2, FCF1, COX16, TBC1D23, CDC42, SF3A1, PCGF5, GPHN, ABHD17A, ARNT2, CCDC93, RBBP4, MFSD2A, HNRNPM, ZNF746, MMUT, ZNF112, LAYN, SLC25A24, MAP3K20, CSTPP1, BICRAL, RNMT, MTX2, MGME1, SNX30, GDNF, SNAPC4, METTL3, TNPO1, TRMT10B, SNRPB2, SENP5, PLEKHO2, HSPG2, TAF12, GCNT3, PDE3B, WDR36, ZBTB33, VIPR1, AZI2, NUDT16, BTBD7, UBR1, MRS2, MINDY1, NELFE, ASAP1, CA7, TRAF1, ST13, CCDC14, ARHGAP27, IREB2, DACT2, POLR2H, UBE2H, PITPNM3, ADGRV1, RTTN, COX11, RUSC1, FTH1, ZBTB38, PCID2, CASZ1, DFFB, UBQLN1, PPP4R1, CYP2U1, CUL5, GNB2, POLH, SNX25, DNMT3A, UBA2, FOXJ3, MTREX, SIRT5, ZNF697, TESMIN, TARS3, APEX2, FAHD1, MIA2, STRN, EXOSC3, KBTBD2, NIP7, LGALSL, KCTD18, SPRR2F, DUSP4, ZNF17, JPT1, TUT7, HMG20A, R3HDM1, MAGEH1, PLCB4, TTC7B, PSME3, SYNPO, UQCC6, RAB26, SERP2, TCEANC, EXOC6, PCGF6, UBE2L3, QTMAN, GUCA1B, MOB4, ADD3, DENND11, MTERF2, AMOT, CDC50B, KDM6A, PLA2G4A, LETMD1, CCDC120, STEAP1, TUBB8, JRKL, RNFT1, SURF4, NAIP, GTF2B, ZBTB14, ZNF14, SUZ12, COA4, AGAP3, XRN1, LBR, TRIM14, VAPA, CDIPT, LIPT1, SS18, MAEA, ZDHHC17, IQCE, JUP, CDKN1B, HPSE, NAIF1, ZNF175, PMM2, HIPK2, SLC38A1, KIF26B, PMM1, HOXA4, ZNF793, GOLGA2, ADTRP, MGAT1, PRR15, NR2F2, PKN2, ZNF100, NSUN7, SYNGR2, CLIC2, VAMP4, BRPF3, SLCO2A1, PHF10, TM2D1, RPRD1A, PHTF1, SCAF11, DCLRE1A, ACHE, PPP1R14D, ANO5, GSTM5, TMEM179B, TMED5, TMEM191B, ZNF107, PGAP4, GPN2, CTTNBP2, SP3, ABHD18, COMMD6, POMP, TTC13, PPP2R5D, EPN3, ZDHHC12, ARFIP2, OTUD6B, CYB5A, SLC4A7, PSMG4, SLC39A11, PTGFRN, VPS13C, PPP1R9B, BEX2, MAD2L2, MCAT, ABCB10, FNDC9, NECTIN2, USP47, CHST4, TATDN3, ZCCHC4, MFSD8, CETN3, LYPLA1, POF1B, DNAJC24, MSL1, RPP14, WTAP, AKAP8, POLR1C, PCMT1, HMGN4, RAB28, MITF, ATG9A, RBMS2, SDHD, PRKX, LSM3, RNF207, HS1BP3, RNASEL, CISD2, C2orf42, UBE3B, NFIA, ZNF24, ZNF709, ZFAND2A, PPP1R2, CMAS, CENATAC, RRAD, ITPR2, USP6NL, PLBD1, PDCD5, B4GALT4, ZFP62, PPP1R9A, COQ10A, YIPF5, GCSH, PSORS1C1, LAP3, MST1, ZC3H12C, PNISR, RND3, PCGF3, B3GNT8, TMEM168, UVRAG, RPL7, RIMOC1, PODXL2, PUDP, SLC7A8, SERGEF, VPS54, GALNT4, TUT4, GNB4, EIF1AX, EBNA1BP2, LGALS2, CYB561D1, SNRPG, MIB1, RAB22A, UCN, CUL2, SIX5, ZCCHC7, DESI2, KMT5A, SLC19A3, MTMR10, SLC6A9, SMPD3, ARHGAP35, ADCY4, KDM4C, UBR3, CCDC90B, CRNKL1, NCBP2, C1GALT1, NDN, ZNF345, LGALS4, EIPR1, RPL14, NRAS, MBD1, GRK6, SKAP2, TJP3, KLHL2, RANBP2, GET4, ZNF101, NUDT2, LTA4H, FAM3D, SLC19A2, AVPI1, PLEKHA7, AKT3, LIN7B, PIGV, ZHX1, PPP1R16B, PRKCA, CFH, FRY, LANCL3, PRLHR, DNMT3B, TNFSF12, ZNF417, IKBIP, NAA16, MAN1A1, ENC1, RPAP3, ITGB7, MYLIP, NRIP2, C2orf72, COQ3, HAGH, ATP2A2, DHRS4L2, BTF3L4, NSUN2, ZNF329, FZD4, BIRC6, DUSP15, TET2, SENP7, RPL17, NDUFAF6, UBE2A, MYO5C, BLOC1S5, NARS1, PTPRD, RB1, AMFR, TDRD7, STMP1, HSPA9, ATP11B, ZNF236, PIWIL4, RNF208, EDRF1, ORMDL2, ZBTB41, LMTK1, RTCA, NUP54, SF3A2, GNL1, CSTF3, FOXA1, GLI1, ABRAXAS1, TMED10, RNGTT, SRP14, IL13RA1, HERPUD1, PCF11, PHF23, ZCRB1, NOM1, SP100, YLPM1, ECE1, TMEM82, HOXB2, PLPP6, ZNF30, SRSF7, ARSD, NUP133, ASAH1, SFN, BOD1, TCTN3, PSD3, PLEKHB2, ZNF404, PPP1R8, TRIM36, PSEN2, PDS5A, PTPN14, KITLG, RPS6KA1, SNX1, SLC44A3, NEK4, PPIP5K2, HRH1, CAMSAP1, SULF1, MTSS1, KAT2B, SNX13, MARK2, ANK3, SMG1, TANC2, PLEC, FZD8, EHD4, CCDC91, SCLT1, NKIRAS2, DCUN1D2, YME1L1, UQCRC2, MRPL23, XPO1, DGAT1, CCDC112, ENY2, CTDSP1, MAP7D1, PTMA, UBE2K, POP5, DISC1, CEP120, SLC44A1, TUBB4B, FAM120AOS, KHDRBS3, XPR1, MBOAT1, MTERF4, ACTR3B, SERBP1, ACVR2A, PTPN21, C6orf89, WDR41, RAB11FIP1, ASB8, CRYGS, FBRSL1, TMEM242, DENND4C, SLF2, AFDN, NR1D1, ZNF641, NAA38, PPP4R2, KLF5, FANCC, LOC100652777, XRCC4, SMC5, CELF3, RPS4X, GCFC2, CSNK1D, OXSM, ENPP4, ANG, SEL1L3, HES6, UBR4, BZW1, NOTCH1, POGLUT2, SMS, HMGN2, PARP9, UBXN2B, PEAK1, SFR1, LAMB1, ZNF721, INPP5K, EIF4B, REC8, TMEM14C, MECOM, ZNF442, ZBTB1, DENND4B, ZNF823, TRIQK, TRAPPC13, FAAH2, TNFRSF12A, MICAL2, STAT5B, MOSMO, INPP5E, IPO8, TBP, GPN1, SLC25A12, SCOC, VPS37B, IGIP, RCBTB1, TACC2, SLTM, RPL26, CRK, ABCA6, PRKAA1, MTMR4, PCNX1, ITM2C, CSTF2T, RNF214, ENTPD2, ZNF449, TASOR, STK17B, KLF13, OSBPL2, MCMBP, LPCAT4, PLA2G10, TRAPPC2, HSPA4, FAM3C, SPEF2, IFT74, EIF2AK3, DHRS7B, ARTN, TSLIG2, GEM, GPR88, METTL25, GUCA2B, MSANTD4, VPS13B, SENP6, CACNA1H, LYST, PRSS3, CASP3, THSD4, GJB2, ALG2, DEPP1, ATMIN, TBC1D24, SUCO, RNF13, NPM1, ZNHIT2, SPATA2L, THAP6, MAGI1, CCDC88C, ZFTA, COMMD7, ARFGEF2, NAPRT, UBE2D3, PACRGL, PTPRS, HMGCL, IFI44, POC5, SPG11, RPL22, ZNF814, ABCD4, ZNF354A, PTPN13, FASTKD2, PARP3, ARK2N, PHACTR2, FMO5, ELOVL7, ABRAXAS2, NUS1, KIDINS220, BBS10, MED7, FADS2, PSME3IP1, RNF213, ZNRD2, SEMA6B, PARVA, PDE4C, SELENOT, PCYT2, SRP9, EIF5AL1, BTAF1, TATDN1, IL27, SMARCD2, ZNF266, REV3L, NBPF11, TAB3, AQR, PXMP4, AAK1, TASOR2, BCAS3

Column: 41598_2023_45582_MOESM2_ESM.xlsx-EC-DGEs_selected
Caption: Supplementary Information 2
Genes (366): PROC, ACCS, PTGR2, IBA57, PARP3, PRDX3, HSPG2, YEATS4, SLC66A3, TAB1, IFT122, NBAS, PATL2, ABCA6, ACP6, ITGB3BP, PPIB, ARV1, NME7, IRS2, EPSTI1, RSAD2, CD36, MAST1, PDLIM7, IFIT1, HNRNPD, GJB1, TM4SF5, RPS18, NEIL1, UFL1, STARD10, GATB, EIF3L, HNRNPA1, SNRPB, GORASP1, MBLAC1, MIPEP, WHAMM, KCNQ3, LPXN, INTS7, TRIM31, IDH3B, LRPPRC, NHS, DEPTOR, PACRGL, TCEANC, SPHK1, NUDT6, ARHGEF9, RNF7, THAP9, UQCC6, AMT, RECQL5, NEK11, BPTF, CCDC122, ZZZ3, MAPRE1, NGLY1, IP6K2, TMEM182, MSS51, ZWILCH, TMEM69, WFIKKN1, MT1G, DFFB, TTK, ATAD2, GAS6, UTRN, TRMO, SSR4, TMCO4, ALG10B, ICAM3, BRCA1, SSTR2, RNASE4, APOM, LRRC49, RNF207, CXCR3, UNK, C14orf93, OIP5, SNX29, ENOX2, TNFSF13, TOB2, DOCK10, STN1, PLEKHA6, TFRC, RUFY1, GNB1L, SLC35A1, FADS3, ELP2, IL20RA, NUP155, ALKBH3, WDR27, EPC2, USP24, CA7, CCDC191, RABGGTA, PPP1R36, NANOG, TRIQK, NDC80, UGT2B11, FBXL4, MNMIP1, RAB1A, YTHDC1, METTL3, TCTA, BRINP3, MLH1, DDHD2, IER3, CDKN2C, ACTMAP, TRMT2B, KBTBD2, RUVBL2, TRABD, CFAP70, CNPY3, RACK1, PCLAF, CIRBP, DMAP1, HMGB2, SLC1A7, FERMT3, BCKDHA, DPCD, PMP22, TECR, ALDH5A1, FAF1, FNTB, ATP5MC1, FBXW8, CACNA2D4, ANP32E, TNFRSF1A, RPL10L, PIWIL2, VSIG10L, PSME3IP1, CCDC146, UGT1A6, KLRC4, RBM19, ANKMY1, SEC31B, ZFP62, MGAT1, UBAP2L, PVR, COL9A1, QPCTL, NFYC, CASD1, LRRC37B, SIRT5, SPDYE2, POC5, BBOF1, ZNF793, TARS1, NSUN5, MCM5, FAAH, TMEM143, RRM1, BTBD2, ENAH, CTTNBP2, HMGN5, HDAC11, GPR137, MICAL1, CCDC28A, BTG2, ACVR2B, ANKAR, FOXN2, SCRN2, MASTL, RPP14, PLPP5, WNK2, AGAP3, NUMA1, PCCA, FAM161B, ERCC6, TRIM45, TRIM15, POLA1, SPSB4, RPS5, TMEM18, RPL26, LRRC37A3, RAB11FIP5, DEF6, ALG8, NAIP, TNFRSF12A, HSPB1, PILRB, NPIPB15, RFC3, GGT1, POU2AF3, UGT2B15, KDM5C, CCDC112, RPS2, RBM23, SDHAF4, RBMS1, NCAPD3, TXLNA, ASPSCR1, NABP1, HMGCS2, CEP68, EEF1B2, FIGNL2, RFLNA, PAAF1, KPNA6, NAXE, PIGV, REC8, PAN3, SBF2, DENND2A, ZC3H6, ACTG1, HES6, ICAM5, PCNX1, SETD3, RMI2, AIP, EMB, TMEM201, ZBED11, NUP107, BET1, PILRA, RPL29, PIK3C3, TOPBP1, MT1H, MZF1, BST1, ZMAT5, GSAP, MAGED2, DZIP3, TSLIG2, CA5A, NCAPD2, SLC25A15, ZNF843, CMC2, AKR1A1, DHPS, LGR6, FASLG, RARS2, LYPD6B, RPL28, CHRFAM7A, NDN, DDX11, TMEM60, BTNL3, HNMT, CHRNA7, RSRC1, NAT2, MCEE, RAB27B, GSTZ1, GTF2IRD2, H3C7, DUS2, SLC35E3, CFAP68, LGALS9, CNTN3, AMZ2, CEP44, FANCM, ANPEP, CENPO, THEM6, SIPA1L3, ATP5MC2, AIG1, ERLIN2, ICOSLG, ZNF761, RABGAP1L, SLC2A9, MYO5C, MATN2, YWHAG, IFT80, KLHL36, FBXO25, HELQ, NARF, LYPLAL1, PTOV1, ANKRD36, MGMT, HPF1, IGBP1, TOP6BL, C9orf40, UHRF2, RPL5, UGT2B10, HERPUD1, MT1X, CEP128, TMEM185B, RDM1, AHCY, CDCA7L, DLEC1, FHIP2B, LRTOMT, CCNA2, POLH, ARHGEF38, LGALS2, IFT46, PTPN6, D2HGDH, PHF21A, AP2A2, PNPLA7, KDM4C, ZNF572, NCF4, GULP1, CYP2B6, ZBED8

Column: 41598_2023_45582_MOESM2_ESM.xlsx-EEC-DGEs_selected
Caption: Supplementary Information 2
Genes (6): AKR1A1, UGT1A6, CYP2B6, UGT2B10, UGT2B15, UGT2B11

Column: 41598_2023_45582_MOESM2_ESM.xlsx-GC-DGEs_selected
Caption: Supplementary Information 2
Genes (768): MPG, SLC35A3, LIPE, RPS6, CD81, TMX3, NRL, STAMBPL1, RNASEH2A, GOLGA4, DNAJB11, MGME1, GBA1, TMEM41B, PRP4K, RNASE6, UCK2, MIB1, RFNG, VRK2, HACL2, C6orf120, PKDCC, HMGCL, SERBP1, CENPP, RWDD3, ACSS1, BST1, ARHGAP5, CASP10, EIF2AK3, SSH3, HACE1, GALM, PTMA, VPS28, MS4A4A, DDX60, F3, NRAP, CECR2, ATOX1, MICALL2, CPEB4, WDR3, TMEM125, MFSD2A, HPS6, SIGIRR, DGCR6L, IL1RAP, KIF2C, POLA1, LTBP3, ACAD10, VMP1, ZNF106, NADK, SERINC1, BCCIP, ANAPC11, AIMP2, SUGP1, NME4, QPCTL, FGFR1, TRIM13, RPL41, ARMCX6, ECPAS, HSP90B1, RPL7, SUPV3L1, RMDN1, PTPN23, PGM5, CRTC2, NFKBIL1, WIPF2, JRKL, PARD3, TROAP, NDUFA12, CCDC85B, ULK3, PARP12, BCR, THAP3, TLR2, ZBTB48, TRAPPC12, FNTB, CDCA8, RPS13, ARFGEF2, SSR1, ADAMTS13, HDAC1, LRATD2, IFT20, PELO, PYGO2, EIF2B1, ASTN2, XPOT, TSC2, BIRC5, HSPE1, DYNC2I2, PEX13, BPGM, HIGD2A, ZNF709, GYG1, POLH, ATP5IF1, PIK3C2B, FLOT2, SNRPD3, LCOR, MECR, PRKCZ, SAPCD2, AKAP8, YME1L1, HEXIM2, COX5A, POLR3E, TPMT, NELFB, GSPT2, GPR35, RNF181, DPP9, CHTOP, HK2, TJP3, TEK, PICALM, CNFN, COPA, DDX19B, PNKP, SAT1, LRATD1, TRIM31, MPLKIP, PSME3IP1, CAMK2G, ATG9A, LRRC75B, ANKRD46, ERP29, P2RY6, VIM, RDH11, IL20RA, TCEANC2, MKRN1, PYCR2, RBP1, SRP9, ELAC2, CHMP1A, SATB2, THUMPD1, H3-4, FAAP20, EML4, CEP120, DMBT1, PPP1R13L, HAUS8, DDX41, PLXNA1, TERF2IP, SPC24, CASP1, NT5C3A, RDH13, RBM19, PGPEP1, ZNF792, DCTN1, APTX, NAMPT, GTF3C5, CHEK2, PEX39, BANP, BTNL2, CSNK2B, PDIA3, NPM1, HSF2, TCAF1, SRP54, AKT2, METAP1D, CKS1B, TRAIP, LOC728743, PCGF5, CKAP5, LDHB, MIEF1, CAPN10, ABCC3, BRF2, ABRAXAS2, TCP1, STX16, PHACTR2, CASP5, C1GALT1, RPS19, TIMM8B, METTL14, XPO6, FAM117B, MAEA, NXPE1, PKN1, ST13, UQCR11, TBCEL, CHST5, RNPEPL1, EGFR, SUB1, EML3, ASS1, MAN1A1, SEC31A, ENSA, NOMO1, TMEM222, VAPA, ACTG1, ARRDC3, TCF25, PTTG2, UNKL, ACSF3, SLC12A9, OSCAR, IKBIP, PRDM5, PTPN18, PTPRF, LTN1, SPAG1, SET, GCDH, TNIP2, SKIC2, RNMT, DRG2, LONP1, RPL22, SBNO2, MAGT1, PSMA3, OTUB1, ENKD1, ITGA3, IGSF22, ANAPC15, PECAM1, NAA25, ECHS1, LPP, LEMD2, SYNE4, ITPR2, LGALS2, H2AC6, CTDSP1, LLPH, MSRB2, MADD, EXTL3, SUN1, GSR, ZNF442, PGLS, STK25, GNL1, NOP53, USP38, TRIM15, ZBTB20, KPNA6, MFN2, C1QA, GALNT3, ATP13A3, CTDP1, BAG6, FAHD1, KLHL8, TSC22D2, RPS9, COQ6, KHDC1, BCAP31, RPS28, AK3, SOCS2, OAF, TBL2, DSE, NAPRT, RPAIN, UBR3, DNAJC15, TRIM14, AZI2, RRP8, C19orf12, AKT1, ROMO1, UBALD2, CCDC14, SPSB2, TUT7, POP5, GZMB, PMEL, FLCN, NTN4, ERBB2, STARD3, MCM7, PDIA4, NUDT16L1, GATAD2A, DAG1, NUDT1, SETD4, MND1, ZNF561, AMPD2, CSE1L, LRRC24, ZNF607, MBTPS1, IFI16, ENC1, TMSB4X, SMAD4, NOL12, ANKRD10, NUMA1, HOOK2, SPOP, RIDA, PARS2, PRKD2, RNF220, TMEM120A, USP25, UNC80, COA4, IMPACT, CMKLR1, MPND, LGR6, SLC30A7, ZNF641, CNTROB, HSD11B2, TNFRSF1A, CLN3, SOD2, MED6, TMEM79, C2orf72, QSOX1, HINFP, CDT1, TPT1, SCAP, XXYLT1, RTL5, E2F1, SCAMP1, EIF4A2, NOAZFP, CDC45, CNPY2, SNRPB2, C6orf136, TK1, CD44, EDC3, CAPN15, RNASEH1, GGTA1, RAP2C, GBF1, SLC41A3, MLKL, ATP5MC2, PARL, RILP, CGN, VPS37B, CFLAR, WDR73, CDKN2C, GPS1, IFT74, SHARPIN, HPSE, MAP3K13, CNOT6L, LMNB2, DEAF1, TRAF4, PRKRA, SELENOP, PTBP1, POF1B, AIMP1, GCNT1, ZNF574, CARD19, TSNAX, SH2D1B, NEU4, GALNT4, PCNT, AGAP1, MRPS10, NENF, CRKL, GPAT4, UQCR10, TGDS, TOLLIP, FAM222B, ZNF493, UBA2, CHTF8, ZNF250, ATPAF2, NUDT4, PFDN1, CEP250, RABGGTB, TIMMDC1, COX8A, TFDP1, YIF1B, TMEM39B, IL1R1, PGAM1, ABCD4, TERF1, PCID2, SBNO1, CD93, TMEM52, WAC, ZDHHC2, NARS1, PPP2R3B, SMS, DCUN1D3, SGSH, RTCA, MRPL23, HOXB2, RTN4R, DHFR2, TDG, CHDH, REPIN1, ZFP64, DGCR8, SORBS3, COMMD4, SLC4A4, EFNA4, CCDC149, STRIP1, RASSF7, MAPKAPK3, OPLAH, AP4M1, FYN, HNRNPK, FCF1, GAS6, ANKRD27, NAIP, BLOC1S3, UNC93B1, RBM43, RPL6, CARD6, BARD1, RMI2, ANKRD18B, TEDC2, PTGER2, UBA52, MARVELD1, IFNAR2, JADE2, HSPG2, KRCC1, SPINT1, UBN1, NEDD1, POC1A, AKT3, ZDHHC6, CELSR1, HCFC2, GJB1, ZNF768, ODR4, PRPF8, PAK2, CHST6, GTPBP6, AP1M2, ASMTL, PHF2, BRCA1, EBLN2, PABPC1, FEN1, CMAS, TLE5, AARSD1, COX7A2L, SCOC, ZNF417, PADI2, ITGA6, RAP1GAP, ADAT3, ZFTRAF1, GLRX, RPN2, PSMB6, SKIC3, NDUFA11, MAP1LC3A, CRELD2, C1QB, SAMD9L, VSIG4, DPM3, MAP2K2, TRNT1, MRPS2, SMARCA4, DHX30, SSBP1, DHX38, CCHCR1, RASA1, ATG4C, ATMIN, CEACAM3, ARMCX3, HNRNPA3, EPB41L4A, CFAP20, MAN2A1, USP4, MCM2, HS6ST1, ACD, ASPSCR1, KITLG, BAD, ETFB, JAG1, PER1, GALR3, GALNT18, ZMYM3, PEAK1, SMARCD2, LIMD1, PKP4, RMND5A, HELQ, DOCK6, ERCC6L2, FAF1, TSLIG3C, KLF13, SLC33A2, PLCB4, MED15, GSTK1, FAM53C, CFAP298, DMTN, ACOT9, MAST2, USP22, TCFL5, MRPL35, SLC25A1, AHR, ITGB8, IMP3, CDCA7, UBE3B, RPS15A, RBCK1, PIEZO1, HSD17B7, FXN, ZNF430, NSUN2, ADTRP, RPUSD2, EEF1G, MRPL37, MAMDC4, SH3BP5L, ASF1B, CHCHD2, RNF123, CAPZB, OGFOD2, MYO1B, CAMKK1, DHDDS, BMI1, RPL10A, ALG2, SPIN1, SNAP29, UFL1, INPPL1, KPNA4, FANCD2, TMEM242, RCAN1, SLC26A6, CUTA, MITD1, TMEM9B, TOP1MT, SLC39A3, YTHDC2, CAMSAP3, TRUB1, HMMR, EIF3A, PIGQ, PREPL, MSANTD3, NUP214, CENPM, ZBTB41, FAAH, RIMOC1, PKMYT1, LDAH, FTSJ1, SMG1, SPRYD7, CTU1, PRKAR2B, RRM1, IFT27, MROH1, MPP1, CMC4, ABCC10, FOXI2, SLC43A2, ABTB1, BCL2L13, LYST, MTMR11, TRAPPC9, ZNF3, ILDR1, MTHFR, NEK9, POLL, ZMIZ1, GPR39, ESRRA, HMGXB4, WASHC2C, UQCRB, EIF2B5, ECSIT, MBOAT1, LYPLA1, ID2, SMG5, FBXW4, TTLL6, AHNAK, GLOD4, AGO4, UTS2R, GPANK1, RPLP2, WWP2, SREBF2, ADCK5, ELMO3, C18orf32, ATP2A2, DCAF5, AGAP3, CLN5, NCKAP1, ALDH1A1, KIAA2013, SMC5, DNAJC24, PBK, SENP6, DNAAF10, NDFIP2, ARRDC1, PPP1R2, NFAM1, DPYD, BRD7, DDX5, WDR48, WDR41, VHL, IFT122, BRD3, SIK3, PDCD5, TTC28, TCEAL1, CAPS, NDUFA10, GOLGA5, SPPL3, KATNB1, PWWP2B, UBAC1, RAB40C, ZNF346, ALKBH3, ZNF395, LRRC36, IHH, CREM, CAMSAP1, DNM2, NCOA6, NPEPPS, ZNF23, PRRG2, PTGES3, SPTBN1

Column: 41598_2023_45582_MOESM2_ESM.xlsx-ILCs-DGEs_selected
Caption: Supplementary Information 2
Genes (861): BBX, NFATC2IP, FAM91A1, PDS5B, NME4, YRDC, ZC3H11A, VAT1, ANKRD13A, MICOS10, CDKAL1, KPNA4, ITGAX, MAU2, DNAAF10, LSP1, TARS3, DHRS7B, MRPS28, SH3D19, CLSTN3, SNX4, ROCK1, KRAS, LRPPRC, ZBTB25, FLOT2, MRPL13, ZAP70, NKIRAS2, COX6B2, DNAJC3, ZNF780B, EEF1A1, KIAA1191, USP4, RPL21, GPC6, ABHD14A, POMGNT1, C16orf54, CSGALNACT2, FTH1, EIF2AK2, RCN2, ATAD2, HAPLN3, REL, TMC8, UBE2O, PDE6G, SRSF11, TARP, RPS4X, RALGDS, CD44, DDOST, SH3GLB1, LINS1, FAM13A, CNTRL, KNL1, MDH1, HNRNPA3, RILPL2, RPS13, CD40, CREG1, ADM2, WDR54, ADAMTS9, SMG1, HNRNPR, NDUFB8, IGFBP4, ARCN1, IL4R, TRIP12, ZEB1, TMEM14B, CD27, EPAS1, PNOC, RASAL3, NDUFA11, FAM20A, VAV1, ARMCX6, ANTXR2, XRCC2, NDUFS1, H3C8, PARK7, ZNFX1, PIM2, CD55, TBC1D3, DNMT1, GPR160, DOK2, ZNF732, ARFRP1, SEC14L1, ARHGAP5, ZNF638, VEZF1, LAMA5, HIF1A, MSRB2, ECI1, HINT2, PPP1R3F, TMEM201, CCP110, PUM2, CHD6, FUBP3, SBNO2, CAMSAP2, MGAT5, EIF4H, DDI2, CNN2, CAMK1D, SIRAL2, MDFIC, MTHFS, PSEN1, PRKRIP1, CELF1, ANKRD12, DNPEP, C5orf63, APC, C4B, CAMKK1, LBH, CD83, RPS3A, SPOUT1, NFE2L1, NMRK1, DHX30, DHRS4, BATF3, PIM3, LTA4H, VDAC3, PARVA, ARID5A, SEMA4C, BBS9, WLS, IL7R, B3GALNT2, PDE4B, HPS6, TPM4, SPATS2, FAM185A, CRYBG3, ITM2B, RIC1, DDX55, DNAJC21, ZNF354B, STAT2, CDC25B, ATP5PD, HIVEP3, DLEC1, PCF11, MSN, GIGYF2, DCTN6, RAB12, KLF9, PIKFYVE, UBE2V1, TUBGCP2, MBIP, SRRM2, OSCAR, EVL, ZCCHC14, EDEM1, SLC2A6, CD6, GRK2, FBXO30, FAM78A, CYTH4, HOOK3, HNRNPU, SSNA1, MOCS3, PRRC2B, HMGN2, CASP8, BUB3, MEF2D, ARHGAP9, GLIPR2, BTN2A2, RANBP2, RUNX1T1, PCDH19, MRFAP1, STAT5A, MEGF9, PPP1R26, COTL1, ICOS, RPS21, AGO3, TBC1D14, RPAIN, INPP5D, PAQR5, CUL4B, EVI2A, FYB1, SLCO3A1, MEF2C, SDHA, ANK3, H2AC12, SMARCA1, SP100, ECD, WDR62, NDRG2, RSL1D1, ALOX5AP, MICAL1, TOR3A, ANKRD33B, MYH9, KLHL11, MFAP4, BTBD3, ATP5MK, KLF2, RNF112, MIEF1, SENP6, NR2F2, ACVR1C, RPL30, ZNF420, CDC42, GNAS, PUM1, SERPINE2, UQCRB, TCF25, NRARP, FOXP1, SNU13, TRAF3, ACAT1, ZNF37A, DYRK4, SPOPL, TMEM131L, ANAPC11, POLR2I, KYAT3, BRWD1, RGPD6, NDUFS4, BLTP2, LRP11, C8orf58, TRAPPC10, PLD3, IL15RA, DBF4, PVRIG, FRYL, DNAJC1, CEP68, TNF, STAG2, KIF13B, TMEM164, PCLAF, NFIB, UHMK1, PACS1, AAMDC, CCDC12, ID3, H2AC21, TBC1D10C, MOB1A, FHL2, FAM81A, NLGN2, CCNL1, BRD4, PPM1D, ARHGDIB, XRCC6, LTB, LRIG1, TEK, VEGFB, R3HDM4, RNF216, PDIA5, CHTOP, RIGI, SPOCK2, TBC1D22A, ARHGAP45, SNX25, PTMA, SNN, CD38, CD52, GCC2, KNTC1, ANKRD46, ABCC1, GFRA2, RNF217, CSNK1G2, ARMH1, HDAC2, CA5B, REST, NAPG, H3C4, DYRK1A, METTL21A, C6orf89, TMEM14C, TCEANC2, YWHAZ, RNF213, PLP2, PARL, GBP6, H2AC13, CHST2, CDC27, TUBGCP3, BTNL2, TNFAIP3, PIK3CD, TRNT1, ADAT2, H3C7, FBXL5, ZMYM3, TRPV2, SPCS1, ISL1, TAF1A, ZDHHC20, GTF2B, CXCL12, ATP5MC2, FUCA1, RFLNA, NUDT5, RASGRP2, GABARAP, NDUFB6, MND1, HERC2, MAGEH1, DOCK8, SLFN5, CPNE5, FAM107B, TRAF3IP3, GPX1, IKBIP, XKR6, ZDHHC21, RAD23B, SH3KBP1, MTREX, UBD, BHLHE40, ARHGAP44, GPRC5C, MRPS35, FBXO41, KLRG1, H4C1, FEZ2, HPF1, CENATAC, ADAM19, CSE1L, IL10RA, RGS16, IL21R, SSPN, HNRNPC, TACC3, RELB, H3-3A, ZNF615, CD2, LAPTM5, HECTD1, ABCC10, DEF6, TCL1B, COX5B, RPL7, RASGRP3, KDM2B, PGBD2, MAPKAPK2, SMARCA2, NASP, VASP, SLAMF1, ALOX5, C3, SLA, MAPKBP1, ITSN2, UFM1, PAXBP1, PTPN7, APOC1, ZNF792, TNFAIP2, GZMH, KDM2A, TRMT11, CTDSPL, RAB42, FGD3, SPARCL1, TSNAX, DYNC1H1, CYB5R4, S1PR2, ZC3H14, DNAH17, FADD, ZNF33A, ZNF85, NABP1, GTF2A1, GPR132, ROCK2, PDCD6IP, ARGLU1, COXFA4, PHB1, BATF, BEX3, PAPOLA, RXRA, MLKL, TRAF1, TMEM106A, IFT20, SP140, HCLS1, DAZAP1, ERCC6L2, RBBP4, UBR5, SHLD2, VPS13C, STK17B, PLEKHG3, THRAP3, EMB, HPS1, FBXO17, ZMYM6, ATXN10, DPEP2, MOB3A, NAT14, UPF3A, ENG, SETX, TET1, VWCE, DENND1C, RNASET2, BRI3, LYN, GMFG, DOK7, LUM, GLIS1, MCM3, ADAM17, ARID3A, BAG6, PPP1R8, SDCCAG8, ARPC5, RARG, KCTD12, MRPS31, IL2RB, COPS5, SMC4, NFKBIA, RPS15A, RPS2, POMZP3, ADA, GPALPP1, CYRIB, JAK3, HNRNPDL, PDAP1, MAP4, LAT2, FYN, NT5DC2, FLT3LG, ZSWIM9, CEP95, OPA1, PFKFB3, ZSCAN30, TXK, ZC3HAV1, NOP53, RGPD5, NFATC1, PHTF2, EMC4, NDUFA13, BPNT2, CD81, FCHO1, RASGEF1B, PATL2, SACK1G, ARHGAP27, UGGT1, PICALM, GSTM1, EIF3L, PET100, RMP64, MUL1, JAM2, ENTPD4, RPS18, PHOSPHO1, CGAS, ANKRD36, PEBP1, PTCH1, SFSWAP, NCF1, OSBPL8, SIRPB1, MLXIP, SPI1, TLE5, NAA16, KGD4, UGCG, ZDHHC14, ARHGAP4, SLC66A3, PITX1, PDE4DIP, BMP4, UCP2, APOO, CDV3, DOK3, DLGAP4, EAF2, WASHC2C, IDS, HERPUD2, ARID1B, DNAJC10, PRP4K, KLF13, EEIG1, ZNF713, SMARCC2, FGGY, VOPP1, SGF29, ZNF385A, MYNN, PPP2R5E, ZNF446, ARHGAP25, GALNT1, TGFB1, AP5M1, EXOC8, SERF2, UBA2, NDUFB4, MACROD1, FGR, ZGRF1, SLC24A3, S1PR4, NEK4, STMN1, BCL7A, ARHGEF9, ZNF493, HMGB2, ITGB2, DLG1, LMO2, ECH1, ATP5PF, MAX, LDHB, PIP4K2A, PRCP, FTO, PPM1N, PIP4P2, UHRF2, FANCD2, GATAD2A, HYAL4, CD5, SMOC2, KRABD4, KIF5B, LARP4B, DDIT4, PBX1, XPO6, USP16, WDFY4, VMA22, NUP214, PGGHG, USF2, ATP5MF, CCDC9, EXOSC6, C14orf132, FPGT, GINS4, RAPGEF6, HMBOX1, RCC2, NFKBIE, RCAN2, NENF, RPS25, KMT2C, PPIA, IKZF1, NEK6, NCF4, ATP5MC1, PRDM2, DSTN, ZNF649, SBNO1, ANXA2R, PACSIN1, CEBPA, IARS2, BCL9L, PABPC1, CDK13, NDUFAF7, TBC1D4, NDUFA8, ZNF721, MYSM1, PROCR, USP47, RUNX3, COX4I1, ESS2, DCANP1, GOLGB1, TXLNA, APOL3, MITF, METTL5, RPSA, PGRMC1, EXOC4, MMP9, EFCC1, RFX3, MRE11, ZNF709, BRAF, MTERF4, RAB13, SUN1, SASH3, GOLM2, STAT3, BIRC3, RAP1B, MRPS18C, ICAM2, HCFC2, COX7B, EHBP1L1, BAGE, RFX1, NDUFB9, NUP210, DMAC2, RPUSD2, PSMC2, DUSP23, RNF122, PIF1, STX16, MAP3K5, SMOX, ALCAM, SMIM3, FAM120B, MAN1A2, HIPK3, SRRT, MEF2B, GPR183, TNFRSF4, SKI, C1orf54, LCORL, HOPX, PBRM1, CTBS, CIMAP1B, TLK2, H4C5, ADGRL2, COMMD7, DPEP3, ATP5F1A, CENPM, CYBC1, RPS19BP1, TNFAIP8, ATP5MG, KIAA0040, SLC5A6, ATP6V1A, YPEL5, ZNF141, TCEA1, MTF2, PLCG2, SRGN, COL9A3, CCR7, CLDN5, NAA38, CIAO2A, TTC28, FOXI2, RPUSD3, ICAM1, PMAIP1, VKORC1, LATS1, PPFIBP1, NUP42, ANKRD35, NR3C1, ELK4, SEMA5A, ZNF525, DUT, H2AC7, KPNA1, ERGIC2, RFTN1, TCEAL1, EPC1, DENND4B, AHNAK, PPP1R18, ACTB, UPF2, MPG, CCDC137, GALNT18, BTK, ERCC1, RASSF2, AQP1, SLF2, ZMYND11, CIRBP, TAP2, RAC2, TRIO, RNF149, UNC93B1, ANKRD10, CYTIP, RALGPS2, RPL34, H1-3, WEE1, ACTR2, SLF1, DECR1, ZNF248, SH3RF1, NYNRIN, NPLOC4, UQCR10, DAB2IP, IL4I1, CD247, PWP1, SLC35E1, BTN2A1, CSK, SOCS2, PRRT2, EIF3K, FRMD8, SH2B2, AREL1, ZFHX3, SLC25A19, CNPY2, TMEM268, REPIN1, ZNF808, IL6ST, UQCRH, SHMT2, UVSSA, THAP5, PARP4, VNN2, BAGE4, DSTYK, CMKLR1, CFLAR, RBPJ, POU2AF1, RHBDF2, MATK, GLCCI1

Column: 41598_2023_45582_MOESM2_ESM.xlsx-PRC-DGEs_selected
Caption: Supplementary Information 2
Genes (858): NDUFA12, SLC20A1, RPS27, CEACAM1, PDCD5, XDH, SRSF7, ZBTB33, CAPN12, SLC26A2, HNRNPU, MPP7, C3orf18, VOPP1, GORASP1, FGFR1OP2, PHACTR2, TNS4, CACUL1, AZI2, WFS1, ACSL3, ACVR1C, GZF1, ADAM17, ZNF618, CLIC2, TTC7B, ABRAXAS2, LIMD1, TRAPPC2, NLE1, NASP, EPAS1, SYT7, ACAD10, OPN3, SACK1D, SLX4IP, NIN, BCL2A1, PFKM, MRFAP1, LYNX1, ABCC6, EPOR, LAMP2, PHB2, ZFTA, CPSF7, ST6GAL1, RHBDL1, AK2, RPS10, MGMT, MRPL13, DHX9, RPL5, NFKBIL1, ANP32A, TSLIG2, DEFB1, SF3A1, SMCO4, ACO1, TM2D1, HEXIM1, TMEM14B, RPL26, CASP10, RPL17, TACO1, SURF4, MIER1, BHLHE23, TMEM8B, ARHGEF17, GNG10, HOXA3, PRKX, TPRA1, MRPS35, SIK3, HSPA9, RPL29, ZNF41, EIF3J, BOD1, PHC1, WDR3, ST13, THAP12, MAPRE1, AGL, AMD1, RPS6KA5, PEX19, RNF213, SNX6, RPS8, FURIN, ANKRD42, PRAM1, ERCC5, MEGF9, PTGER4, ANKRD50, ABCB8, DUSP23, NDUFA6, TRIM31, SGK2, PLEKHA3, FGFR1, RPL7, CDC50A, ITM2B, STARD13, GPD1L, FASTKD2, MOB1B, SCARF2, ANXA7, NPM2, POLR1C, SVBP, DYNC2I1, FZD3, PGCKA1, ZNF331, RARRES2, PCID2, POLR3C, ECHDC1, EPB41L1, MTSS1, PAQR5, C17orf107, CMC2, ZC2HC1A, F2R, PEAK1, OCIAD2, VEZF1, NPM1, H2AJ, TSPAN6, DNAJA1, HEATR5A, ENAH, RPSA, RAB28, MAPK6, CD320, SLC25A4, BLTP3A, XRCC4, HOXA2, COA4, IL37, MRPL30, STX1A, MYLIP, POLR1F, ZNF717, NDUFB1, COL13A1, MAN2A1, PDZD2, PCSK5, ARHGAP18, PTEN, EFCC1, RCAN3, NUP107, TMEM170B, FAH, TCTN3, MBD1, EID2, SLC25A22, NOTCH1, MAP3K13, HIGD1A, ZNF407, CHCHD4, STEAP3, ASTN2, PGAP1, STEAP1, PHF10, TMED10, TUSC1, TPGS2, ARFGEF3, WDR1, HELZ2, IMPACT, HOXA4, KCNJ2, SENP6, PDK1, PDE6A, RBMX, FKBP4, EPB41L4A, IGIP, BCAS3, FUBP1, NAA16, THAP11, PNN, POMGNT1, LCMT2, PRMT6, ARHGAP27, KCNE3, KHDRBS3, UNC5B, DDX19A, EDARADD, HMGN2, CEACAM7, SIPA1L3, PSD3, DSTN, POLR2H, TNFRSF1A, ANKRD46, PLAGL2, YBX1, DUT, PCNX1, THSD4, PLEKHG4, CREG1, BMP2, KIF22, SF3B3, KCTD15, ATXN1, ADTRP, SEH1L, SLC25A12, SLC39A1, TOMM20, TXNL4A, EEF1A1, GPSM1, GDE1, CLEC2D, MIMS1, ZBTB38, MRPL21, ZBTB4, FGGY, C18orf32, PHB1, MTMR11, DNALI1, ALDH1B1, FAM174A, EFCAB14, SEMA4C, KCNQ1, RFFL, TUT7, NKD2, MOSMO, KCTD6, RRS1, CAPN10, PSMA2, CAMK2G, ASCL2, NUP205, SRP9, TNPO1, DYRK1A, JPH3, CHCHD2, ARID5A, SPTY2D1, LAP3, SLC51B, AQR, RPL34, CREB3L4, BCKDHB, CDC23, CPOX, NUP133, LDAH, TRAPPC4, LMO4, H3C12, FASTKD5, DCUN1D5, NDUFA5, LCAT, LZTS2, SLC35A3, NDUFS7, NUAK2, MAP2K6, OCRL, TRUB1, ALG2, ELF4, MATCAP1, HPSE, KCNH2, VILL, C1QBP, POLR3D, GADD45B, PPT2, NAXE, SUMO3, BEGAIN, VEGFA, ZNF202, NAA30, RBM33, VAV2, BAZ1B, ZNF862, TMEM176B, SNX25, TUT4, ZNF134, LAPTM4B, MCMBP, RMP64, KCTD12, PDLIM7, PCM1, FOXN3, GUCA1B, RCOR1, LRRC31, SUSD1, EPN3, IPO5, NDUFB5, SYAP1, ZNF709, SH3KBP1, CSTF3, CSTF2T, PARVA, UQCRC2, RNASEH2C, DHX32, THEM6, RBP1, UAP1L1, GINS1, FUT2, HNRNPLL, SRRM3, EPHB2, ZNF398, RPL22, UCK2, RPL31, PTGES3, STMP1, PRKAA2, ATF6B, ZC3HAV1, LRP12, TCP1, TCFL5, SULT1A4, TAP2, CCNE1, SUSD4, BEND3, METTL3, ATMIN, ANO5, VARS2, POU3F1, TMEM52, PDE8A, FBXO30, PDCD2, MAGT1, BTF3L4, RAB31, ABHD14A, NUBP1, TMEM184C, CPLX1, ADAMTSL5, C1orf35, PSKH1, SLC5A3, PLA2G12A, TESMIN, UGDH, ERC1, VMA21, CMAS, TIMCC, GABARAPL2, ASAH1, ETFBKMT, PCGF3, MRPS6, TPM1, MNAT1, UQCRB, PCGF5, ENTPD2, CMTR1, EGFR, ADISSP, CCNB1IP1, DNAJA2, CBX2, PPRC1, KPNA4, CEACAM20, LETMD1, LHX3, CBX1, CDKAL1, PTBP1, RPL23A, PHLPP2, RPS3A, RCAN1, SLC43A2, GJB2, GEMIN4, PPP2R3A, ZNF277, SNRPD3, ARHGEF28, LHFPL6, EPHB4, MIEF1, HSPE1, ZBTB41, TRANK1, ATP1B3, NDUFS4, KDM7A, FAM185A, MAST1, RTL6, GPHN, APPBP2, GATAD2A, RAD52, MKKS, LAG3, PEPD, EFS, PBXIP1, CASP7, MCTP2, IFT74, POGK, SH2B3, MDH1, NFU1, SENP1, SLC9A2, SLC25A6, PLPP5, RGS11, GALNT10, ZNF205, FAM161B, METTL5, UBALD2, KBTBD6, LRP3, PATL1, PLEKHA7, LRATD2, LEMD3, NPLOC4, LY75, NABP1, SH3BGRL2, EIF1AX, HDAC3, PGM1, TATDN1, NBPF11, SLC37A1, ZCCHC4, EZH2, XRN1, POLR3K, ATXN1L, ADAT2, CRY2, OXSM, MKRN1, EIF4B, TRIM14, ATP2A2, LMNB2, EXTL3, GCC2, BTBD3, ZNF503, CILK1, C11orf58, SETD3, CETN3, NDUFB6, MYEOV, BICRA, EMC4, MIS12, STMN2, CCDC57, SMG1, MALSU1, ORMDL1, MYLK, EIF4A1, ACADM, CMC1, SUPV3L1, C15orf61, NPEPPS, ITPR2, SMYD3, AMZ2, MCF2L, SLC25A32, FGF13, NUP58, HNRNPA0, FARP1, PPP2R5E, REPIN1, EIF3K, PEMT, RNPEPL1, CHCHD10, CCDC14, VAPA, TSPYL4, PLOD2, RPL6, TMEM14C, PSMC1, ZNF185, ATG4B, PTMA, ZNF575, RPL21, ASMTL, NRARP, KNSTRN, UBE2D2, FZD8, APBA1, AOPEP, MACROD2, ACBD5, DHRSX, ATP5MGL, FOSL2, AGXT, OSBPL6, PRKRA, RPS29, WASL, ATP5PB, RPS27A, HNRNPA1L2, SLC9D1, PRCP, HMGA2, HNRNPM, ENDOG, ZNF761, NCKAP1, PTCH1, NARS1, MAGI1, UBE2D3, SNTB2, ARFGAP2, HIF1AN, CACNA1H, ABI2, EIF4EBP2, SLC17A5, TPCN1, RRAS2, SPACA6, NDUFA8, FCF1, FOXF1, MRPL14, PUS7, NACA2, EXOSC5, AUTS2, MPDZ, GOLGA4, LRRC1, RNF114, CLCF1, ESYT2, TRDMT1, MT-ND4, CELF1, MRTFB, PIK3R2, HERC2, MTMR3, CATSPER2, TP53RK, APH1A, CPNE8, AMY1C, TUBA3C, PHF20, STK17B, CD81, ATM, DDAH2, DGUOK, TEX11, ANKMY2, NOP16, OAS1, THNSL1, TMEM176A, MRS2, APOL6, BRPF3, CIAO2A, DOC2A, SDHD, FAAH2, TOR1B, SINHCAF, PARP9, CSRP1, CEP20, ABT1, TAC3, TSHZ3, ALPK1, BMI1, ZNF563, WIPI1, SECTM1, SLC25A13, SPRR2D, VPS13D, SELENOH, CHCHD3, CS, ZBTB20, MZT1, SLC7A8, HNRNPR, SKIC8, NAA25, C6orf132, SLC22A23, BEX3, ZNF239, PPT1, PBX1, NEK11, PREPL, DNAAF5, AFF4, SCN4B, PPFIA3, WNT3, ZNF442, GLRX3, SBNO2, CFLAR, CLN5, TM4SF1, MRPS18A, HDDC2, CASP2, SLC27A5, CLCN2, ME3, ITGB4, YME1L1, HEY1, RPF1, NCBP2, SHMT1, MAGEH1, CRBN, PXMP2, TERF1, ABCA5, RNF4, GNG5, SHPK, PPP6C, SLC29A1, CSTPP1, PACC1, DNAJB1, ACSF2, AMFR, FOXK2, ZNF608, FZD4, PIEZO1, CWC27, APOO, NUDCD2, SETDB1, PPIP5K2, GNAI1, KDM6A, SSR1, MMUT, CLYBL, RAB3GAP1, SNRPG, TMLHE, ZNF157, UBA2, AUH, CIDEC, SEC61G, YLPM1, HPF1, GGNBP2, SLC7A1, SCLY, RNF207, ZMIZ1, PSMC2, DNMT1, OTUD6B, CAAP1, SLCO3A1, SMARCE1, UQCC5, PCSK1N, ZCCHC24, POMP, SNRPB2, NUP54, SAMD9, PPP1R2, SERGEF, SAV1, PKIB, NDUFA9, SELENBP1, ANKRD12, HMGN1, SEMA6A, NDUFAF8, SULT1A2, ABL2, FBXO33, DCUN1D2, PRKACB, GCSH, HSPA12A, CDH22, ATPAF1, C1GALT1, CTF1, PPIAL4A, REC8, FKBP1A, PRKAA1, ALOX15B, FERMT2, RPS15A, SCOC, AK3, GET4, TPT1, LRP6, GNPDA2, NUDT4, PDPR, FCER1G, HS6ST1, DLAT, TOMM34, SFTPA2, ICE1, HOXB2, QPCT, FNBP1, DESI2, TOR2A, CCM2, ARMC10, IMMP2L, MEST, BMPR1A, FDX1, CDC50B, BCCIP, SLFN5, SH3GLB1, COX5A, ZNF417, IER3, NR2F2, PRDM16, TMEM200A, FBXW7, RPS21, MGAT4B, FOXA1, TAB3, PARP4, SCARB1, WLS, BBOF1, SERBP1, PDGFA, SPIDR, LDHB, GJC2, ARMCX4, MRTO4, TRIM15, KITLG, RTTN, L3MBTL1, LSM6, TSKU, SMC5, ERLIN2, TATDN3, DPH5, KCNS3, AHCYL2, MGLL, CYCS, SLAMF7, BYSL, PPARGC1B, HYI, MRPL33
